Paper: PMC13510581
Source: Rummagene, which extracts columns of genes from supplementary tables. Genes are given as human symbols even where the study used another organism, and not in the table's order.

Column: v1.xml-Table_3-Target
Genes (7): ADAMTS2, AKT2, COL1A1, COL4A1, FN1, LOX, LOXL2
